Paper: PMC2846913
Gene lists read by software from the paper's tables and supplementary files (Rummagene). Names were converted to human gene symbols, whatever the organism studied; row order is not kept.

Column: 1471-2164-11-138-S2.XLS-Table-Unnamed_6
Caption: DEG (see Additional File **2**)  Additional file 2List of differentially expressed genes. List of differentially expressed genes Description Human ortholog gene symbols of differentially expressed bovine genes were used in the Additional File 2 and are based on unpublished data from Hintermair [46]  Click here for file
Genes (1631): SDS, SYK, DST, CXCL13, RNF19B, MBP, SPIRE1, IPPK, LOXL1, SERPINB1, CTSA, PI16, STX2, ACYP2, MAP1LC3B, PSMD14, PFKFB2, FOLR2, TRIM6, E2F3, STAT3, RAB15, SH3RF1, ZAP70, HMOX2, ITGA2, PKP3, ADIPOR2, GRPEL2, KLF10, EHF, LRRFIP1, CDC37L1, PLA2G3, SEC23B, PIGF, INIP, RAB7B, C1GALT1, LOXL4, PDSS1, HPRT1, ERCC5, RRP15, PTPN12, ICAM3, GSTM1, STK24, BACE2, COXFA4L3, LMAN1L, RMI1, GBA1, VSTM1, NQO1, SMN1, NSMCE2, FOLR1, DBT, DGAT2, HINT3, COL4A6, USP12, MMRN1, PABPC4, HADHB, CXCL8, SCIN, WIPI1, TEX12, TKT, HINT2, CYBB, FTL, NFE2L2, TNC, COX10, CPEB4, CCL23, TRIP13, SLC5A6, CASP7, DKK1, COL21A1, LTF, LBP, GNAI3, NCF2, SNX6, SSH2, CFAP20, BFAR, TIMM23, CYP4F8, DKK3, MS4A8, PSMD12, FYB1, AP1S1, FUBP1, RNF144B, TBX21, FAP, DRD5, PANX1, HSH2D, KHNYN, HAT1, CTSC, SLC7A8, PNKD, IP6K2, ELOVL5, CNTN4, UBE2L6, FSD1L, RTCB, UBD, MCUR1, MT2A, TMED5, SNX8, CELF2, NAGPA, CD83, ACSL4, DECR2, NRG1, CCR5, FMOD, ARG2, ZC3HAV1, MELK, PAICS, PLEKHO1, C6orf89, HIF1A, SLC5A5, TMEM132A, SLC25A19, SERPINB6, ARHGAP15, ENPP4, ANKH, KLHL7, ADRA2A, PPP3CA, RAB22A, TDG, CCM2, GATA3, BRD7, PLXNB2, CLOCK, NUB1, WARS1, AP3S2, CNN2, EIF4E3, MUC15, KRT19, DERA, MCTP2, TREM1, ARL8B, SLC16A6, PRKG1, TTC33, TPM4, HCAR3, SLC30A6, MOV10, SLC39A2, CFP, QKI, MYBPC1, ZBTB16, RBBP8, CYB561, GDAP2, DDX10, CHD9, DDI2, CXCL2, HSPA9, PPFIBP2, IL10RA, BCL2L11, PRKCD, AGPAT5, ATP5PB, CASP1, GPSM3, KERA, MMP23B, PDE4B, ANTXR2, RAB27A, ASRGL1, ARHGEF2, OAS1, MPZL2, MOSPD1, VWA1, NPL, ABLIM3, PA2G4, FOS, UHRF1, HK3, PDXK, MTFR1, SKAP2, BCL10, USF1, LRP10, CXCR4, PILRA, CTSW, AFP, ADAMTSL4, FXYD1, RPL6, PPP1CC, NME4, ISG15, LSR, CYS1, GMFG, MTHFD1L, MTDH, SFRP4, ERRFI1, CSAD, NR3C2, CD40, TLK1, CEBPD, CCT5, DTX3L, NISCH, TRMT112, TSPAN32, IFNAR2, RBP1, XAF1, TANK, BPIFC, SSRP1, PPP2R3C, MMP9, EMSY, CLEC6A, PPP1R10, IDE, GFPT2, AMY2B, TFE3, FABP4, ZFP36, SCLY, FCAR, BLOC1S2, ART3, SLC11A1, HPSE, ETS2, NFKBIA, IMPDH2, UCK2, DNASE1L1, STATH, COLEC12, ATG5, TRIM37, FBXO22, DEPP1, SLC35E3, HSPH1, TNFRSF6B, VPS26A, MAP2K1, RBMS1, BDH2, PSPH, WNK4, SMG7, PITHD1, SAV1, PARVG, PARP12, BPIFB1, CPD, PMVK, MRPL14, TMBIM4, RBM12, CCT2, TLR2, TSN, GTPBP2, PPID, IL6R, RCC2, IGFBP3, PLAC8, NPC1, TBXAS1, CYP11A1, ATXN1, PSMD2, TAPBPL, OGN, PSEN2, BRMS1L, SORBS1, CORO2A, ADGRE1, OPRM1, SGK1, ACTN4, TBC1D14, ANGPTL4, SLCO4A1, ANXA2, TRB, SMG6, ARHGEF16, COL10A1, LGALS4, ELF3, HCLS1, CD53, AGXT2, OSMR, EFHC1, AFG2A, ZNF217, MT1A, FAS, RNF121, SOD2, G0S2, FGL1, TOB1, RBBP8NL, CLIC1, LRRC8D, HES1, CCDC6, E2F2, GSR, DTX1, DBNDD2, CYRIB, LY6E, NCR3, LDHA, TNFAIP6, RGS2, TNPO3, CIDEA, GPAM, SHCBP1, NINJ1, IDH3A, WDR46, IFI44, SHPK, PDK4, ACSL6, FRRS1L, GEM, TNS2, TIGD6, C1orf21, CP, CPSF6, AGR2, SELENOM, ATP6V1B2, GJA1, WDR1, CD47, RIF1, MARCKS, SERTAD4, F5, AGO2, SEC16B, PLEKHF1, MAPK6, CALCRL, ITGAV, SAMD9, EXOC1, ATP6AP2, PTTG2, TNNT2, SPINK4, CST6, PTAFR, ALDH3A2, CREB3L1, AGRN, PKIG, NEB, CDK6, DNPEP, HLA-A, GALNT17, H2AC18, GPNMB, SAT1, PLRG1, FDFT1, FEM1C, S100A9, EAF2, HSPD1, EFNA5, UPP1, MANSC1, SEPHS1, NAP1L5, BAX, TMCC1, PGS1, KCNK5, CYP4F2, TPD52L1, TCN2, BANK1, BCS1L, VMP1, MAPKAPK3, MOB1B, RYR1, IFIH1, ZFYVE1, ARL4A, ALPL, CCN1, HSPA12A, SNTB1, SESN1, ADA, H3C12, ACP2, CCPG1, CXCL12, P2RY13, QSOX1, TUBB, TRIM25, PTGER4, IL1B, RHPN2, FGF2, CLU, PSTPIP2, PIBF1, MFHAS1, PLAA, AATF, MVP, EHBP1L1, TREML2, MFAP1, RORA, BTG2, B3GNT5, LAMC2, MSR1, FBXO32, STK17A, PSTPIP1, VAV1, GBP3, RHOF, HPGD, TPMT, CCL20, ARPC2, RNASE4, VCAM1, ST14, BPNT2, PLSCR2, DRAM1, SLC34A2, SURF4, COTL1, TM4SF18, CYP2B6, SSX2IP, BTBD1, PXDN, PLET1, CCT3, ACAD10, IL6ST, FLOT2, SPNS1, VAMP7, FBLN5, SOD3, IDH1, SEC11A, AREG, ADCY6, CCL3L1, KAT5, GK, SLC38A1, RTN3, TDP2, MID1, RAC2, HHATL, IL18BP, WTAP, ALOX5AP, WDFY3, ATG12, CCNL1, VPS36, SLC39A12, ARF4, ISCA1, LUM, PPP2R1B, ACSL5, ISG20, FTH1, RIOK3, CPQ, DCK, PTPRC, TNFRSF21, FREM1, MSN, WBP4, WASHC2A, SORL1, SNX24, ALOX15, CYBA, RICTOR, IL18, SQOR, SLCO2A1, SFXN2, MAPRE2, FLII, COQ2, LIPG, EFHD2, CTSB, SOCS4, ADGRD1, NCAPG2, FGF10, SDC4, STX6, ASXL1, SELP, AGPAT1, ANGPT2, AKR1C3, KIF2A, NRP2, CITED4, ARHGEF6, CD164, RFK, PRRX1, PPP1R18, TMBIM1, IL4R, CSF3R, MX1, PRDM1, SLC27A6, WAS, SLC16A1, ADAMTS12, NXPE3, NT5C3A, RASL11B, EIF2B4, TSHZ2, SLC6A4, ASPN, PKM, ADAMTS4, RHBDD1, ARRDC2, LTBR, FBXO4, KCNMA1, BIRC2, HRH1, CNPPD1, GBP1, CCDC170, SH3TC2, RDH11, DPP3, ANG, ATP13A4, CHI3L1, TNFAIP3, KCNN2, ALG13, SGCE, SLC27A1, LILRA6, DAPP1, B4GALT5, SOX7, ANOS1, COPZ2, RASSF2, PIK3C2G, PFKFB3, ADGRE3, IGFBP6, EAF1, TXN, SFN, GMIP, DOCK7, TPPP3, GGTA1, HSD11B1, THADA, LGALS3, ECM2, PIK3CG, CCR1, SVOPL, UBE2J1, ERBB3, TAP2, CDH11, STEAP3, FZD5, PHYHIPL, MAP3K6, PARP14, SNN, FGFRL1, IL10RB, RAB8B, GLRX2, HABP4, SIRPA, GFPT1, SAMSN1, PPIL1, MAPK4, MYOF, NAMPT, CD48, HSPA14, NTMT1, PISD, TGM2, VTI1A, AMPD3, SOX4, HAS2, TAPBP, ECM1, AP2B1, RGS19, FAF1, SGPL1, USP18, TNFRSF1B, PLLP, OXTR, BAG3, SERPING1, ABCG2, SOAT1, TRIM38, CD276, AQP3, JUNB, EIF3B, GIPC2, THEMIS2, CCT4, RPS6KA3, MYNN, ZPR1, NCKIPSD, IRS1, HSPB6, PHLDA1, FANCM, TSEN15, ADAM19, AGPAT3, FCGR1A, CD36, ALDOC, ACTR10, IFIT5, ATP5MC3, MAP3K8, EVI2B, DESI1, RETN, BZW2, PER2, NTNG1, AMPD2, PGM5, SRSF5, MCM6, ATP8A1, TXNL1, NT5E, SMAD3, PTPN6, EDN1, TMOD4, UTP18, RIPOR2, PSMB9, CD80, SH3KBP1, CD44, CCL26, TRIB3, USP46, SESN2, TSC22D3, APBB1IP, SYTL2, WDR77, CHI3L2, STX17, EIF4E, RASA2, SBNO2, RASSF5, LSM8, SUGCT, GSE1, APLN, LMO3, ABCD3, SPRY1, CUL3, AARS1, MOCOS, U2AF1, SERPINA1, KAT6B, OSBPL1A, ME2, PDLIM5, RGS5, FXYD5, PDGFRL, FRMD8, NUP98, RAC1, TNFRSF1A, HSPA1B, MPC1, PDE1C, ATE1, CYTH4, CTSH, LAP3, PNPLA7, SEMA6A, AQP1, MAP2K3, PLEK, ATG4C, SCG5, HP, SLC4A4, PALS1, SASH1, GALM, ANKRD23, IL2RG, KIF21B, MRE11, IL6, MYH1, CAPG, HYCC1, ARMCX6, TLE1, PSEN1, CSGALNACT2, VNN2, UTP6, CD55, SNX10, HOMER2, CPOX, ANKRD12, UBE2F, ITGAL, PLPP6, ATF1, SDC2, ARRDC4, GALNT16, PDE8A, LYPLA1, DDX39A, MCM4, ENPP5, CDH3, PSME1, MANEA, ABCD4, KLK10, HNRNPA1, RAB26, AQP9, STC1, ZNRF3, PON3, GOLGA4, COBLL1, SLC18A2, HNRNPH2, TARP, SERPINA3, P2RX6, PRNP, LGALS3BP, ACOX1, DKK2, GRB7, SLAIN2, CCN5, BCLAF1, MKLN1, PDPN, CDKN1C, IGFBP5, KLF5, GKN1, MRTFB, PARP9, NMI, RAB31, PTPRE, SOCS3, CYP1A1, KLHDC8B, SPAG9, LYN, NFKB1, S100A14, FGFR1OP2, SFXN1, SLC6A8, RSAD2, CKAP4, ARRB1, RHBDL2, KLHL8, AMOT, TC2N, PABPC1L, NFAM1, HNRNPDL, XPOT, ACOX2, EMB, DDX21, BTN1A1, TSPAN17, CD244, AGTR1, CSTF3, DNAJC3, KAT2A, FKBP14, ACOT9, OLFM4, SPTSSA, IRF1, SHROOM3, ECT2, CXCL6, ZDHHC2, SYCP3, TXNRD1, F13A1, PIK3CA, CLMN, ARL15, LAPTM5, BHLHE40, SRXN1, MKNK2, IPMK, RAB24, CDK7, PPARGC1A, S100A2, MBD2, C1QBP, HSPA8, PLEKHO2, DTNA, EMP1, FGD2, PGA4, HSP90AB1, SLC41A1, ANTXR1, ETF1, CXCR2, PLEKHA6, CTSS, SEC24D, CFLAR, ANGPTL2, RAB11FIP1, MEGF9, S100A12, SEC22C, UBXN8, MICU1, ADAM33, GNLY, TNXB, PSMB10, CA6, KCNJ2, DENND4A, SPG21, IGF1, SLC16A3, HYPK, LETMD1, BTK, IDO1, BTBD8, KLC1, CILP, LRRC2, SIGLEC5, ZDHHC21, MKNK1, ALDH18A1, IGFBP4, IL1RAP, PHF11, MAGI3, CSTB, DVL1, CHAF1B, RP2, LEPROT, GPR68, TTC17, CXCL14, TPM3, NT5C2, FZD7, MXI1, FBXW2, C2, SLC1A2, CSNK2A2, FASN, CHORDC1, DHRS1, PCK2, TRIM36, VASP, GPD2, PIM1, CNP, CHCHD10, TRIB1, SEMA3C, PYGB, ERI1, WASHC3, GPR27, RNF157, SOCS1, EIF4A1, NUSAP1, MKRN1, ROBO2, VCAN, TMPO, NOTCH3, OGFRL1, PLAU, IFNAR1, GNAI2, FKBP11, SPINK2, ARL4D, DPH3, CHST15, SMIM3, MYO6, CD69, STAT1, HNMT, DPP10, PTPRG, FABP3, DPYD, CDKN1A, BCL3, GBP2, AK3, CSNK1A1, ANXA8, NFASC, RAPGEF2, TGM3, HEXB, SNX2, TFF3, GLT8D2, ATXN3, ARHGAP45, NFE2, ICAM2, PDCD6IP, CSF2RB, ADAM9, ITGAM, DARS1, PSMA2, PCOLCE, FBXO15, SMCO4, ANKRD17, ARSB, PYROXD2, PRSS22, PLEK2, WBP11, ITGB2, SQSTM1, TLR4, MX2, UGT2B4, ABHD4, SLC5A9, LDLRAD4, CHIC2, ITGB5, CRBN, RALGDS, SLC7A5, SCD, FARSB, ARPC5L, CLSTN1, CREB5, BMP2K, KCNJ15, OSBPL8, PARM1, GPX3, C6, PSMC6, TAL2, PSME3, HIBADH, LIPA, ITGAX, PI4K2A, IKBKG, CCDC88A, COL14A1, CH25H, NMT1, MTHFD2, GALNT2, SLC38A3, EZR, FKBP5, GLRX3, CTSZ, CCNY, EGFR, PIK3R5, BTG1, YPEL2, TNFSF13, SGSH, MCMBP, FAH, CLDN15, FOSL2, SCNN1G, MYO9B, HSD17B11, CD109, RNF19A, MPHOSPH8, SEMA4D, CYBRD1, INTS6L, MAOA, HNRNPLL, MYBPH, KHDRBS1, ST6GAL1, THRSP, LHFPL2, LAMA2, RENBP, MACROD1, CFB, PLAUR, DHRS3, CLEC3B, RCAN3, SLC7A7, USP15, IER5, BNIP3, MAP4K4, RORC, SLC11A2, CYP1B1, UBE2R2, IGSF6, PURB, DSE, MFGE8, CCDC80, IL1RN, LMNB1, PRELP, GPX1, PTHLH, NR4A3, SLC35C1, GKAP1, CCDC28A, RNASET2, ST6GALNAC3, SLC3A2, RND1, PRKAA1, SPI1, RBM20, NOTCH2, PMP22, PIGR, DIRAS3, PTPN2, AP4S1, RNASEH2A, LHFPL3, ISM1, COL1A1, CREM, PTGS2, DAB1, TAP1, KMO, CYB5B, USP14, SNTA1, CSNK1D, FGF1, NFKBIE, EIF2S1, RGS16, SLC25A24, PHB1, PTX3, BASP1, HAPLN3, SUSD3, MFAP4, FAM3C, KLHL14, COMMD8, TM7SF2, SOD1, CNTFR, VPS8, NARF, MARCHF3, SH3BP4, GLUL, NCF4, ABAT, NCKAP1L, GNPDA1, LTB, ERAP2, LPIN1, THEM4, CLEC2D, HCK, NFKBIZ, CTSK, OSGIN2, TXNDC5, KPNA3, S100A8, SLC22A3, TMX1, BRI3BP, HES6, ACSS2, COA8, SLC1A1, COL1A2, RASGEF1B, MYC, RYR3, WNT5A, DDX19B, HMGB2, STK4, DUS4L, NDFIP1, SERPINE1, MYD88, NAGA, MTURN, CDO1, EIF3D, UBE2H, SLA, RIDA, TJP3, DENND11, GALNT1, SLC6A14, PRC1, IL21, DCBLD2, NFIL3, G3BP1, EBNA1BP2, COL4A5, MTAP, DPH5, PIK3AP1, AGFG1, KCTD12, H2BC9, BCAR3, GPC6, ADAMTSL3, SLC26A9, NRGN, DDIT4L, GNG11, ITGA4, TSPAN2, ATP2B1, RASSF4, GAMT, YBX3, DNAJC12, MTCL2, SIX5, BZW1, RPS6KA5, SLC24A2, PYGL, USP32, DDX5, TRAF3IP3, CDH16, NTN4, IFI30, SLC46A2, SULT1B1, HK1, FST, NUCB2, TRAF1, MAPKAPK2, YWHAG, ACTR3, ABI3BP, ZMYND12, TWF2, CDK12, CAMKK2, CWC27, ANK2, NCF1, BTNL9, MEFV, SLC6A9, FAM107B, ANXA1, PIGT, SP100, SPON1, CSF1, NAALADL2, KLF11, CSF2RA, CCL19, ADAM22, DHX58, RCL1, IL13RA1, FAR1, FXYD6, EIF2AK2, PHGDH, C4BPA, ZNF281, FRK, NREP, SRD5A1, ARMCX5, IRF9, QNG1, MSTN, ARID5B, ANO6, ENO1, ECH1, MAP3K7CL, ARMCX3, SLC2A3, MSI2, PTPRM, SLC25A21, TGFBI, MIPEP, DKK4, ENPP1, PYCARD, IFI16, PHLDA3, VAMP2, BCL2A1, EHD1, CPNE2, ZFP36L2, CORO1A, CREB3L2, UBAP2L, BTBD3, UCHL1, KIR2DS5, SLC16A12, AHSA1, RAB27B, KLF6, C1D, UBA7, CD14, PARP3, LARGE2, IGF2, MAPK13, GAPDH, TACSTD2, SERPINE2, PTPN14, PDZD2, CDC42SE2, PEMT, ABCA1, RBL1, SERPINB3, FES, IL1R2, CMTM8, GLB1, IER3, AZGP1, MOCS2, LILRB3, HMGCL, NAIP, PIK3CD, IREB2, BDH1, PSMB8, MYO1F, TECTB, CALD1, ATF5, KPNA4, USP3, GTF2H3, PCSK6, PIR, BCL6, PDGFRA, GABARAPL1, NEK3, TMEM120A, CAST, TGFB2, RUSC2, F2RL2, LRRC17, MXRA8, OSBPL11, SLC31A2, ATP1B3, TNFAIP2, CD58, FGL2, LRRC59, OLR1, MFN1, NSL1, PGK1, RAN, ISLR, HAUS1, RHOQ, DMBT1, SSTR1, GNS, RPS6KA1, ZBTB47, SUSD6, CNN1, PMEPA1, AASDHPPT, CD68, MID1IP1, ITGB6, AHCY, CLDN11, POP5, ATP10A, CEBPB, ZDHHC23, NID2, BIN2, NFKB2, NRIP2, ZNF668, ABCB7, SLC17A5, RHOG, ADSS2, RARS1, LPL, PAFAH2, TRAF3IP2, PREP, MAFF, RFFL, CNOT6L, ACOT2, GMPPB, RIMS4, WDFY1, SPPL2A, DUSP10, TEX10, GPHN, MICALL2, RNASE12, MYOC, NKIRAS1, FCER1G, RNF213, PLXNC1, TYROBP, CNOT6, EGR1, SDAD1, ACTR6, ATP9A, CCL2, DENND10, SUPT4H1, COPZ1, RELN, SAMHD1, H4C2, RBM3, BUB1B, PSME2, MBNL1, SEMA3E, CXCL16, WDFY4, CLEC4E, NEGR1, ST7L, SFXN4, SRI, SCAF11, SULT1E1, LAT2, FERMT3, CRLF3, CYLD, PPARG, IFITM1, TRNT1, HS2ST1, SPCS3, IRX3, XRN2, SLC7A3, EIF6, TNIP1, FABP5, NEBL, INHA, TUBA1B, LRG1, DSN1, ASAH1, CYFIP2, PCGF6, RUFY3, SH3BGR, TRIM6-TRIM34, ATP6V1C1, MARCKSL1, SLC8B1, EFNA1, PAX8, GFRA2, MMP19, OCIAD2, RPS27L, RNMT, IFITM3, ZNF326, KIAA0040, AHNAK, ADORA2B, DRC11, GPD1, DFFA, TOR1AIP1, TMTC1, GNG5, MBOAT1, ELF5, PEG3, CBS, AKNA, UGDH, PC, IGIP, SELENBP1, IQSEC1, ACACA, SERF1A, MCOLN2, TFIP11, ADHFE1, VEGFD, MAPK14, STEAP1, CHMP1B, KCNMB4, CXCL11, PSMA1, STMN4, STAT2, BCKDHA, LPGAT1, PEX11A, PRKX, YARS1, ICAM1, TIMP1, FGR, SFRP2, NCR1, GHITM, SLC26A2, FMO5, LCP1, GSDMB, OPTN, PPM1K, ACY1, CRTAC1, PRKCA, AAK1, EPG5, BCAT2, DZIP3, MRC2, CARHSP1, TEF, VNN1, MCL1, LDB3, FAM20A, ATP6V1A, SMG1, NELL2, DDO, TSPO, ADSS1, ASAP3, GSS, HMOX1, LGMN, EVA1C, SELL, MSRB2, AGPS, PLCL2, HLF, CASP4

Column: 1471-2164-11-138.nxml--TFBS
Caption: referenced against the expression in udder quarters of healthy animals. As summarized in Table **2**  Validation of microarray results by quantitative real-time RT-PCR (qPCR)GeneSF3A1HPSAA3PTX3S100A8MT2ALBPAQP3ALOX15ACAS2ADHFE1PIRTHRSPHPGDLPL
Genes (16): NR2F1, HNF4A, FOXD1, SPIB, SRY, ELF5, TP53, STAT1, REL, SRF, NFIL3, HLF, PBX1, FOXI1, RELA, NFKB1

Column: 1471-2164-11-138.nxml--Unnamed_0; 1471-2164-11-138-S3.XLS-Table-Unnamed_0
Genes (14): SF3A1, ALOX15, S100A8, HP, PIR, HPGD, LPL, PTX3, LBP, ACSS2, MT2A, THRSP, AQP3, ADHFE1
